Gene lists read by software from the paper's tables and supplementary files (Rummagene). Names were converted to human gene symbols, whatever the organism studied; row order is not kept.

Genes (932): AASDHPPT, ABCA7, ABCC3, ABCC4, ABHD14B, ABLIM1, ABLIM3, ABO, ABR, ACLY, ACO2, ACOT13, ACTC1, ACTN4, ADAT2, ADD1, ADSS2, AGGF1, AGO1, AGO2, AGPAT3, AIDA, AK9, AKAP10, AKT1, AMFR, AMZ2, ANAPC13, ANAPC16, ANK1, ANKRD12, ANLN, AP2B1, AP3M1, APEX1, APH1A, APLF, APLP2, APOBEC3G, APP, ARCN1, ARF4, ARFIP1, ARHGAP11B, ARHGAP18, ARL2BP, ARL5A, ARL6IP1, ARL6IP5, ARLN, ARNT, ARPC1A, ARPC3, ARPP19, ATAD2B, ATF6B, ATG12, ATG4A, ATG4C, ATL3, ATP13A3, ATP1A1, ATP1B1, ATP1B2, ATP2A2, ATP2A3, ATP5PF, ATP6V1B2, ATP6V1C1, ATP6V1D, ATP6V1E1, ATP6V1G1, ATPAF1, ATXN2L, AVPR1A, AZIN1, B4GALT3, B4GALT5, BAP1, BBOF1, BCAP29, BCL2L11, BCL2L13, BECN1, BEND7, BIRC2, BLTP2, BLTP3A, BMP2K, BMP8A, BPNT2, BRD7, BSG, BTBD1, BTBD3, BTBD6, BTBD7, BTF3, BZW2, C11orf58, C12orf75, C12orf76, C18orf32, C1D, C2orf66, C4orf36, C6orf62, C9orf78, CA5B, CABP5, CACYBP, CALCOCO2, CALD1, CALR, CAMK1D, CAMLG, CAPZB, CARD6, CASP6, CAT, CAV1, CAV2, CCDC122, CCDC14, CCDC175, CCDC18, CCDC47, CCDC7, CCDC90B, CCND1, CCNG1, CCNI, CCP110, CCSAP, CCT2, CCT6A, CD2AP, CD36, CD82, CD84, CD9, CD96, CDC27, CDC50A, CDC5L, CDH6, CEP20, CEP57L1, CEP63, CEP70, CERS5, CETN2, CFAP97, CHD1L, CHD3, CHML, CHMP2B, CHMP4B, CHP1, CHRAC1, CIAO2A, CISD2, CITED2, CIZ1, CLCC1, CLCN4, CLDND1, CLPTM1L, CMAS, CMBL, CMPK1, CMTM1, CMTM2, CMTM3, CNKSR3, CNN2, CNOT7, COCH, COL24A1, COMMD6, COPS4, COPS8, COPZ1, COTL1, COX11, COX8A, COXFA4, CPED1, CPLANE1, CPNE3, CR1L, CRACD, CRAT, CRBN, CREB3L2, CREB5, CREG1, CROT, CRTAP, CSDE1, CSE1L, CSGALNACT2, CSNK1A1, CSNK2A1, CSRP1, CSTA, CTBS, CTCFL, CTDNEP1, CTSZ, CUX1, CYB561A3, CYB5B, CYB5D2, CYB5R4, CYBRD1, CYCS, DAAM1, DBN1, DCBLD2, DCP2, DCUN1D1, DDX41, DEK, DENND4A, DGKD, DIAPH1, DIAPH3, DLG1, DLGAP5, DMAC2L, DMC1, DNAH14, DNAH7, DNAJA1, DNAJB4, DNAJC16, DNAJC8, DPH3, DPP8, DPY19L3, DRC8, DSEL, DSTN, DTD1, DYNC1I2, EBAG9, ECE1, ECH1, EFCAB13, EFCAB14, EFEMP2, EHD2, EID1, EIF1AX, EIF1AY, EIF3H, EIF4EBP2, ELK1, ELOVL6, EMB, ENDOD1, ENSA, ENTPD3, ENTPD5, ENY2, EPSTI1, ERMAP, ESD, ETF1, EVI5, FADS2, FAM13B, FAM149B1, FAM168B, FAM204A, FAM222B, FARSB, FBXL13, FBXO7, FBXW2, FCF1, FCGR3A, FDFT1, FGD4, FGFR1OP2, FLII, FLOT2, FMO5, FN3K, FNTB, FUNDC1, FYCO1, FYRD1, GAB1, GABPA, GABPB2, GALNT1, GANAB, GAPT, GAS2L3, GCA, GCLM, GDAP2, GET1, GFOD1, GGTA1, GID8, GLG1, GLRX5, GLUL, GLYATL2, GLYR1, GMPR, GMPS, GNA12, GNAI2, GNB5, GOLGA7, GOLGA8O, GOLM2, GORASP2, GPBP1, GPBP1L1, GPD1L, GPD2, GRB2, GRK5, GSPT1, GSTK1, GTF3A, GTF3C6, GTSF1, H1-0, HABP4, HAT1, HBD, HBE1, HDAC1, HDAC2, HDAC6, HDGF, HDLBP, HIGD1A, HLA-E, HMGB1, HMGB2, HMGCS1, HMGN1, HMGN3, HNRNPA0, HNRNPA1, HNRNPUL1, HNRNPUL2, HOMER2, HOOK3, HP1BP3, HPCAL1, HPSE, HSD17B12, HSD17B4, HSDL2, HSP90AA1, HTRA2, ID2, IDE, IDH1, IDS, IFITM1, IFITM2, IFITM3, IFT122, IGBP1, IGF1R, IMPA2, INPP4B, INTS12, IRAK4, ITGA2, ITGAE, ITGB3, ITGB3BP, IVNS1ABP, JAM2, JCHAIN, JOSD1, KANSL1L, KAT2B, KATNBL1, KCMF1, KCNAB2, KCNN3, KCNT2, KCTD13, KDELR2, KEL, KIAA1143, KIAA1191, KIF15, KIFAP3, KLHDC1, KLHL5, KLRB1, KPNA3, KRIT1, LAMP2, LAMP5, LAMTOR3, LAPTM5, LBH, LCA5, LDLRAD3, LGALSL, LGMN, LIN54, LIX1L, LMAN1, LMBRD2, LOX, LRP8, LRRC28, LRRC32, LRRC59, LRRC8D, LRRCC1, LSM1, LSM14A, LSM3, LTA4H, LTAP1, LTBP1, LTBP4, LXN, LZTFL1, MAGT1, MAN1A1, MAN2A1, MAN2A2, MAP2, MAP2K3, MAP4K2, MAP4K4, MAPDA, MAPKAPK2, MBD2, MBOAT2, MBP, MCTP1, MCUR1, MED20, MED4, MEF2C, MEIS3, MELK, METAP1, METTL9, MFAP3, MFSD2B, MGLL, MICOS10, MILR1, MINPP1, MKLN1, MLC1, MLEC, MLF2, MLXIP, MMGT1, MMRN1, MNDA, MORF4L1, MPC2, MPHOSPH9, MPP1, MRPL42, MRPL49, MRPL51, MRRF, MSANTD3, MSN, MTA1, MTERF4, MTIF3, MTMR2, MTR, MTSS2, MTURN, MYADM, MYH9, MYO5A, MZT1, NAA16, NAB1, NABP2, NACA, NACC1, NADK2, NAGA, NBDY, NBPF19, NBPF26, NCBP2, NDEL1, NDUFB5, NEK1, NEK4, NIPA1, NIPAL3, NKIRAS2, NMRK1, NPHP3, NPIPB3, NPIPB6, NPIPB8, NPRL3, NRAS, NRP2, NSA2, NSD2, NSD3, NTAN1, NUDT21, NUDT3, NUDT4, NXT2, OCIAD1, OCIAD2, OGFRL1, OPN3, OR2L2, ORAI2, ORC4, OS9, OSBP2, OSTM1, OTUD5, P4HB, PABPC3, PABPN1, PANK2, PARK7, PARP6, PBX2, PCMT1, PDE4DIP, PDZD8, PEA15, PEDS1, PELI1, PELI2, PEX3, PFDN1, PFKL, PGAP6, PGM1, PGM2L1, PGRMC2, PHACTR4, PHYKPL, PIK3AP1, PIM1, PITHD1, PITPNM2, PITRM1, PKIG, PKN2, PLBD1, PLEK, PLEKHA3, PLEKHB2, PLEKHF2, PLOD2, PLXNA3, PLXNB3, PMVK, PNP, PNPO, POLE2, POLE3, POLI, POLR1D, POLR2K, POMGNT2, POU2F1, PPIF, PPIL1, PPP1CB, PPP1CC, PPP1R14C, PPP1R18, PPP1R3E, PPP1R7, PPP3R1, PRDM1, PRDX1, PRDX5, PRKACA, PRKCQ, PRKX, PRMT2, PRPS1, PRPSAP1, PRR16, PRRC2C, PRXL2C, PSAP, PSMA2, PSMD11, PSME3IP1, PSMG2, PTBP3, PTER, PTP4A1, PTPN12, PUS7, PXK, QKI, QSER1, QTMAN, RAB10, RAB14, RAB18, RAB5B, RAB6A, RAB7A, RAC2, RALA, RALBP1, RANBP9, RAP2C, RARS1, RASA3, RBM18, RBM3, RBM8A, RC3H2, RCBTB2, RCL1, REEP3, RELCH, RETREG2, RFK, RHAG, RHNO1, RMDN2, RNASEH2B, RNF10, RNF130, RNF141, RNF2, RNF208, RNF5, RNF6, RNF7, RNPC3, RNPEPL1, RNPS1, RO60, RPL14, RPL36A, RPS26, RRAGC, RRAS2, RSL24D1, RTF1, RTF2, RTN4, RTRAF, RWDD4, S100A10, S100A12, S100A8, SACM1L, SAMD4B, SARAF, SAT1, SAV1, SAXO6, SBDS, SC5D, SCOC, SCP2, SDCBP, SDHC, SEC22B, SEC62, SELENON, SENP2, SENP6, SERPINB9, SERPING1, SERPINI1, SESTD1, SET, SETDB2, SH3BP5, SH3GLB1, SHISA4, SIAE, SINHCAF, SIRT2, SKA2, SKA3, SKAP1, SKAP2, SLAIN2, SLC10A3, SLC20A2, SLC22A17, SLC24A3, SLC25A20, SLC25A24, SLC25A36, SLC25A40, SLC30A9, SLC35D1, SLC35E1, SLC35E2B, SLC38A5, SLC39A8, SLC39A9, SLC43A3, SLC44A1, SLC48A1, SLC66A2, SLC7A5, SLC7A8, SLC9A6, SLC9D1, SMAD4, SMAP2, SMARCE1, SMG7, SMS, SMYD2, SNAP29, SNCA, SNRNP27, SNRPB2, SNRPD3, SNX12, SNX16, SOCS2, SORD, SORT1, SPCS3, SPECC1, SPINT2, SPTBN1, SPX, SREBF2, SRF, SRP14, SRPRA, SRSF6, SSH1, ST3GAL5, ST6GAL1, ST8SIA6, STAM2, STAMBP, STAT3, STAT5B, STIL, STIP1, STK4, STRAP, STRN3, STXBP1, SUB1, SUMF2, SUMO1, SURF4, SUSD1, SVIP, SYT11, SZRD1, TACC1, TAF6, TANGO2, TANK, TAPBP, TAPT1, TBC1D9B, TBCD, TBCEL, TBL1X, TBPL1, TC2N, TCEAL8, TCF25, TDG, TESC, TESPA1, TET2, TEX10, TEX2, TEX261, TFDP2, TFPI, TGOLN2, THAP12, THBS1, THOC7, THRAP3, TIMP3, TIPRL, TLE5, TLK1, TM9SF3, TMBIM6, TMED10, TMED5, TMED9, TMEM109, TMEM123, TMEM14C, TMEM154, TMEM163, TMEM167A, TMEM170A, TMEM183A, TMEM245, TMEM248, TMEM41A, TMEM63A, TMEM63B, TMEM9B, TMOD3, TMTC3, TMX1, TMX4, TNFAIP8, TNFSF13B, TNPO3, TNXB, TOGARAM1, TOMM34, TOMM5, TPCN1, TPGS2, TPM1, TREML2, TRHDE, TRIM10, TRIM24, TRIP12, TSPAN31, TSPAN9, TSPYL2, TSR2, TTC3, TTC7B, TTLL7, TTYH3, TUBB, TWSG1, TXN, TXNDC11, TXNDC16, TXNDC5, UBA3, UBE2A, UBE2D1, UBE2E1, UBE2Q1, UBE2V2, UBE2Z, UBL3, UBLCP1, UBN2, UCHL5, UCP2, UFC1, UFM1, UGGT2, UHMK1, URM1, USP12, USP21, VAMP4, VAPA, VBP1, VCF2, VEZT, VIM, VMA21, VNN1, VOPP1, VPS37A, VRK2, VTI1B, VWF, WASF2, WASF3, WASL, WBP1, WBP11, WDR45B, WDTC1, WHAMM, WHR1, WWC3, WWP1, XK, XRCC5, YBX1, YBX3, YWHAB, YWHAQ, ZBTB38, ZBTB41, ZBTB7B, ZC3H12C, ZC3H13, ZC3H7B, ZCCHC17, ZCCHC2, ZDHHC2, ZDHHC3, ZER1, ZFP91, ZHX1, ZMAT2, ZMYM5, ZNF25, ZNF326, ZNF385C, ZNF562, ZNF592, ZNF664, ZNF852
Column: 2021_279636_LACEY_MATERIALS_SUPPL.xlsx-Table_S2-Unnamed_7

Genes (427): AARS1, ABL2, ACAP2, ACOT7, ACP1, ACTR6, ADGRE1, AEBP2, AGAP4, AGAP5, AGAP6, AHCYL2, AKT3, AKTIP, AMOTL1, ANAPC5, ANKH, ANKRA2, ANO2, AP1M2, AP2S1, AQP10, ARID2, ARRB1, ARSL, ASB8, ASPH, ATF3, ATP5ME, ATP9B, BABAM2, BANP, BFAR, BICD2, BMPR2, BSDC1, C1orf116, C2CD5, C2orf76, CA2, CACHD1, CACNB1, CAMK2G, CAPN2, CAPN8, CARD19, CBFA2T2, CBFA2T3, CCNC, CCNQ, CCSER1, CD28, CDKL5, CDKN1A, CDKN2AIP, CDR2, CEMIP2, CEP128, CETP, CHMP6, CHPT1, CHRNA2, CLDN5, CLEC2L, CMTM7, CNN1, CNPY3, COP1, COPA, COX6B1, CPNE5, CRLS1, CRYL1, CSTF3, CTNS, CTSW, CXCL16, CYRIB, DAB2, DDX19B, DDX3Y, DENND1B, DENND2C, DERA, DHX8, DNM1, DOK2, DPM1, DPYD, DRAM1, DUS2, DYNLL1, DYTN, E2F1, EAF1, EDC3, EFCAB11, EFNA5, EIF2B2, ELOF1, ENG, ENOPH1, EPS15L1, ERC1, ESYT2, ETV6, EXOSC9, FAH, FAM110A, FAM110B, FAM114A2, FAM185A, FAR2, FBXO34, FCER1G, FEM1C, FGD3, FOCAD, FOXP1, FRMD3, GABPB1, GATA1, GATA2, GFI1B, GIPC3, GIT2, GLCCI1, GLRX3, GLT8D1, GMFG, GPATCH8, GPR137B, GRB14, GSK3B, GSTO1, GTF2H2, GTF2H5, GTPBP2, GZF1, H2AC8, H2AJ, H2BC11, H2BC14, H2BC17, H2BC3, H2BC5, H3C1, H3C10, H3C2, H4C11, H4C12, H4C4, H4C5, H4C8, HADHB, HBP1, HCST, HECTD2, HEMGN, HEXIM2, HGD, HLA-DPB1, HMG20B, HSD17B3, HSPE1, HSPE1-MOB4, ICAM2, IFI27L2, INAFM2, INKA1, INPP5A, IPCEF1, IRAG2, IRF9, ITGAM, JAM3, JKAMP, KCTD10, KIAA0513, KIF1B, LAPTM4B, LCLAT1, LCORL, LDLRAD4, LDLRAP1, LEPROTL1, LGALS12, LIPC, LMBR1, LRRC37A, LY6G5C, LYST, MADD, MAGED2, MALL, MAP1B, MAP2K5, MAP3K7CL, MAPK10, MBNL2, MCF2L, MCF2L2, MEA1, MED14, MEF2D, MEPCE, METTL22, MFAP3L, MGST2, MITF, MIX23, MOB2, MOB4, MPL, MPPED2, MRPL47, MRPS18A, MSRB3, MT1X, MVB12B, MYCT1, MYEOV, NAP1L4, NBEA, NCKAP1, NDUFA1, NDUFA11, NDUFA6, NDUFB4, NDUFC1, NEMF, NFATC2, NFE2, NFIB, NID2, NIT1, NLGN1, NRF1, NUMB, OTUD3, PAPSS1, PARL, PCCA, PCDHB11, PCED1B, PCGF6, PCP2, PDE4D, PDE7A, PDGFB, PDK2, PHAF1, PHC3, PHGDH, PHLPP1, PIGU, PIK3C3, PIP4P2, PIP5K1C, PITPNC1, PLA2G4A, PLCH1, PLPP3, PPM1B, PPP1R15A, PRKCD, PSEN1, PSMB8, PSMB9, PTGDR, PVALB, PXDC1, PYGL, RAB30, RAB31, RAB32, RAB3C, RAB6B, RACGAP1, RAP1GAP2, RAPGEF2, RARG, RASGRP2, RBAK-RBAKDN, RBM33, RBM38, RBPJ, RBX1, RECK, RGS3, RGS9, RHCE, RHD, RHEB, RILPL1, RMND5A, RNF111, RNF122, RNF34, RNF4, RUNX1, SACK1D, SCFD2, SDC4, SDHA, SEC22A, SEMA4D, SERAC1, SFXN1, SGK3, SH3TC2, SHANK2, SLA2, SLC10A7, SLC22A23, SLC25A30, SLC2A13, SLC2A3, SLC37A1, SLC6A6, SMAD1, SMAD5, SMARCB1, SMARCC1, SMN1, SMYD3, SNX24, SORBS2, SPIDR, SPOCD1, SPSB1, SS18, ST7L, STEAP1, STEAP1B, STK39, STX5, STYXL1, SUCNR1, SUSD3, SWI5, TACC3, TADA2A, TAL1, TBC1D15, TBC1D23, TBCK, TBL1XR1, TBXAS1, TCF20, TCF4, TDRP, THEM5, THRA, TIMP1, TIPE1, TIPIN, TMCC1, TMCC2, TMEM106C, TMEM108, TMEM135, TMEM140, TMEM150C, TMEM182, TMEM39B, TMEM40, TMEM62, TNFSF4, TP53TG3D, TRAFD1, TREML1, TRIM40, TSEN2, TSPAN15, TSPAN18, TST, TTBK2, TTC13, TUBA1C, TUBA4A, TUBA8, TWF2, TXNL4B, UBE2E3, UBE2F, UBE2G1, UGP2, USP22, USP42, UTRN, VAMP3, VDAC3, VDR, VKORC1, VPS37B, VSIR, WDR7, WEE1, WLS, XPO4, YEATS2, YES1, YPEL2, YPEL5, ZC3H14, ZC3H4, ZC3H7A, ZDHHC15, ZFAND1, ZFAND2B, ZFPM2, ZGLP1, ZMYND12, ZNF160, ZNF208, ZNF224, ZNF317, ZNF385D, ZNF430, ZNF528, ZNF626, ZNF652, ZNF66, ZNF672, ZNF675, ZNF98
Column: 2021_279636_LACEY_MATERIALS_SUPPL.xlsx-Table_S3-Unnamed_7

Genes (423): AARS1, ABL2, ACAP2, ACOT7, ACP1, ACTR6, ADGRE1, AEBP2, AGAP4, AGAP5, AGAP6, AHCYL2, AKT3, AKTIP, AMOTL1, ANAPC5, ANKH, ANKRA2, ANO2, AP1M2, AP2S1, AQP10, ARID2, ARRB1, ARSL, ASB8, ASPH, ATF3, ATP5ME, ATP9B, BABAM2, BANP, BFAR, BICD2, BMPR2, BSDC1, C1orf116, C2CD5, C2orf76, CA2, CACHD1, CACNB1, CAMK2G, CAPN2, CAPN8, CARD19, CBFA2T2, CBFA2T3, CCNC, CCNQ, CCSER1, CD28, CDKL5, CDKN1A, CDKN2AIP, CDR2, CEP128, CETP, CHMP6, CHPT1, CHRNA2, CLDN5, CLEC2L, CMTM7, CNN1, CNPY3, COP1, COPA, COX6B1, CPNE5, CRLS1, CRYL1, CSTF3, CTNS, CTSW, CXCL16, CYRIB, DAB2, DDX19B, DDX3Y, DENND1B, DENND2C, DERA, DHX8, DNM1, DOK2, DPM1, DPYD, DRAM1, DUS2, DYNLL1, DYTN, E2F1, EAF1, EDC3, EFCAB11, EFNA5, EIF2B2, ELOF1, ENG, ENOPH1, EPS15L1, ERC1, ESYT2, ETV6, EXOSC9, FAH, FAM110A, FAM110B, FAM114A2, FAM185A, FAR2, FBXO34, FCER1G, FGD3, FOCAD, FOXP1, FRMD3, GABPB1, GATA1, GATA2, GFI1B, GIPC3, GIT2, GLCCI1, GLRX3, GLT8D1, GMFG, GPATCH8, GPR137B, GRB14, GSK3B, GSTO1, GTF2H2, GTF2H5, GTPBP2, GZF1, H2AC8, H2AJ, H2BC11, H2BC14, H2BC17, H2BC3, H2BC5, H3C1, H3C10, H3C2, H4C11, H4C12, H4C4, H4C5, H4C8, HADHB, HBP1, HCST, HECTD2, HEMGN, HEXIM2, HGD, HLA-DPB1, HMG20B, HSD17B3, HSPE1, HSPE1-MOB4, ICAM2, IFI27L2, INAFM2, INKA1, INPP5A, IPCEF1, IRAG2, IRF9, ITGAM, JAM3, JKAMP, KCTD10, KIAA0513, KIF1B, LAPTM4B, LCLAT1, LCORL, LDLRAD4, LDLRAP1, LEPROTL1, LGALS12, LIPC, LMBR1, LRRC37A, LY6G5C, LYST, MADD, MAGED2, MALL, MAP1B, MAP2K5, MAP3K7CL, MAPK10, MBNL2, MCF2L, MCF2L2, MEA1, MED14, MEF2D, MEPCE, METTL22, MFAP3L, MGST2, MITF, MIX23, MOB2, MOB4, MPL, MPPED2, MRPL47, MRPS18A, MSRB3, MT1X, MVB12B, MYCT1, NAP1L4, NBEA, NCKAP1, NDUFA1, NDUFA11, NDUFA6, NDUFB4, NDUFC1, NEMF, NFATC2, NFE2, NFIB, NID2, NIT1, NLGN1, NRF1, NUMB, OTUD3, PAPSS1, PARL, PCCA, PCDHB11, PCED1B, PCGF6, PCP2, PDE4D, PDE7A, PDGFB, PDK2, PHAF1, PHC3, PHGDH, PHLPP1, PIGU, PIK3C3, PIP4P2, PIP5K1C, PITPNC1, PLA2G4A, PLCH1, PLPP3, PPM1B, PPP1R15A, PRKCD, PSEN1, PSMB8, PSMB9, PTGDR, PVALB, PXDC1, PYGL, RAB30, RAB31, RAB32, RAB3C, RAB6B, RACGAP1, RAP1GAP2, RAPGEF2, RARG, RASGRP2, RBAK-RBAKDN, RBM33, RBM38, RBPJ, RBX1, RECK, RGS3, RGS9, RHCE, RHD, RHEB, RILPL1, RMND5A, RNF111, RNF122, RNF34, RNF4, RUNX1, SACK1D, SCFD2, SDC4, SDHA, SEC22A, SEMA4D, SERAC1, SFXN1, SGK3, SH3TC2, SHANK2, SLA2, SLC10A7, SLC22A23, SLC25A30, SLC2A13, SLC2A3, SLC37A1, SLC6A6, SMAD1, SMAD5, SMARCB1, SMARCC1, SMN1, SMYD3, SNX24, SORBS2, SPIDR, SPOCD1, SPSB1, SS18, ST7L, STEAP1, STEAP1B, STK39, STX5, STYXL1, SUCNR1, SUSD3, SWI5, TACC3, TADA2A, TAL1, TBC1D15, TBC1D23, TBCK, TBL1XR1, TBXAS1, TCF20, TCF4, TDRP, THEM5, THRA, TIMP1, TIPE1, TIPIN, TMCC1, TMCC2, TMEM106C, TMEM108, TMEM135, TMEM140, TMEM150C, TMEM182, TMEM39B, TMEM40, TMEM62, TNFSF4, TP53TG3D, TRAFD1, TREML1, TRIM40, TSEN2, TSPAN15, TSPAN18, TST, TTBK2, TTC13, TUBA1C, TUBA4A, TUBA8, TWF2, TXNL4B, UBE2E3, UBE2F, UBE2G1, UGP2, USP22, USP42, UTRN, VAMP3, VDAC3, VDR, VKORC1, VPS37B, VSIR, WDR7, WEE1, WLS, XPO4, YES1, YPEL2, YPEL5, ZC3H14, ZC3H4, ZC3H7A, ZDHHC15, ZFAND1, ZFAND2B, ZFPM2, ZGLP1, ZMYND12, ZNF160, ZNF208, ZNF224, ZNF317, ZNF385D, ZNF430, ZNF528, ZNF626, ZNF652, ZNF66, ZNF672, ZNF675, ZNF98
Column: 2021_279636_LACEY_MATERIALS_SUPPL.xlsx-Table_S4-Unnamed_7

Genes (926): AASDHPPT, ABCA7, ABCC3, ABCC4, ABHD14B, ABLIM1, ABLIM3, ABO, ABR, ACLY, ACO2, ACOT13, ACTC1, ACTN4, ADAT2, ADD1, ADSS2, AGGF1, AGO1, AGO2, AGPAT3, AIDA, AK9, AKAP10, AKT1, AMFR, AMZ2, ANAPC13, ANAPC16, ANK1, ANKRD12, ANLN, AP2B1, AP3M1, APEX1, APH1A, APLF, APLP2, APOBEC3G, APP, ARCN1, ARF4, ARFIP1, ARHGAP11B, ARHGAP18, ARL2BP, ARL5A, ARL6IP1, ARL6IP5, ARLN, ARNT, ARPC1A, ARPP19, ATAD2B, ATF6B, ATG12, ATG4A, ATG4C, ATL3, ATP13A3, ATP1A1, ATP1B1, ATP1B2, ATP2A2, ATP2A3, ATP5PF, ATP6V1B2, ATP6V1C1, ATP6V1D, ATP6V1E1, ATP6V1G1, ATPAF1, ATXN2L, AVPR1A, AZIN1, B4GALT3, B4GALT5, BAP1, BBOF1, BCAP29, BCL2L11, BCL2L13, BECN1, BEND7, BIRC2, BLTP2, BLTP3A, BMP2K, BMP8A, BPNT2, BRD7, BSG, BTBD1, BTBD3, BTBD6, BTBD7, BTF3, BZW2, C11orf58, C12orf75, C12orf76, C18orf32, C1D, C2orf66, C6orf62, C9orf78, CA5B, CABP5, CACYBP, CALCOCO2, CALD1, CALR, CAMK1D, CAMLG, CAPZB, CARD6, CASP6, CAT, CAV1, CAV2, CCDC122, CCDC14, CCDC175, CCDC18, CCDC47, CCDC7, CCDC90B, CCND1, CCNG1, CCNI, CCP110, CCSAP, CCT2, CCT6A, CD2AP, CD36, CD82, CD84, CD9, CD96, CDC27, CDC50A, CDC5L, CDH6, CEP20, CEP57L1, CEP63, CEP70, CERS5, CETN2, CFAP97, CHD1L, CHD3, CHML, CHMP2B, CHMP4B, CHP1, CHRAC1, CIAO2A, CISD2, CITED2, CIZ1, CLCC1, CLCN4, CLDND1, CLPTM1L, CMAS, CMBL, CMPK1, CMTM1, CMTM2, CMTM3, CNKSR3, CNN2, CNOT7, COCH, COL24A1, COMMD6, COPS4, COPS8, COPZ1, COTL1, COX11, COX8A, COXFA4, CPED1, CPLANE1, CPNE3, CR1L, CRACD, CRAT, CRBN, CREB3L2, CREB5, CREG1, CROT, CRTAP, CSDE1, CSE1L, CSGALNACT2, CSNK1A1, CSNK2A1, CSRP1, CSTA, CTBS, CTCFL, CTDNEP1, CTSZ, CUX1, CYB561A3, CYB5B, CYB5D2, CYB5R4, CYBRD1, CYCS, DAAM1, DBN1, DCBLD2, DCP2, DCUN1D1, DDX41, DEK, DENND4A, DGKD, DIAPH1, DIAPH3, DLG1, DLGAP5, DMAC2L, DMC1, DNAH14, DNAH7, DNAJA1, DNAJB4, DNAJC16, DNAJC8, DPH3, DPP8, DPY19L3, DRC8, DSEL, DSTN, DTD1, DYNC1I2, EBAG9, ECE1, ECH1, EFCAB13, EFCAB14, EFEMP2, EHD2, EID1, EIF1AX, EIF1AY, EIF3H, EIF4EBP2, ELK1, ELOVL6, EMB, ENDOD1, ENSA, ENTPD3, ENTPD5, ENY2, EPSTI1, ERMAP, ESD, ETF1, EVI5, FADS2, FAM13B, FAM149B1, FAM168B, FAM204A, FAM222B, FARSB, FBXL13, FBXO7, FBXW2, FCF1, FCGR3A, FDFT1, FGD4, FGFR1OP2, FLII, FLOT2, FMO5, FN3K, FNTB, FUNDC1, FYCO1, FYRD1, GAB1, GABPA, GABPB2, GALNT1, GANAB, GAPT, GAS2L3, GCA, GCLM, GDAP2, GET1, GFOD1, GGTA1, GID8, GLG1, GLRX5, GLUL, GLYATL2, GLYR1, GMPR, GMPS, GNA12, GNAI2, GNB5, GOLGA7, GOLGA8O, GOLM2, GORASP2, GPBP1, GPBP1L1, GPD1L, GPD2, GRB2, GRK5, GSPT1, GSTK1, GTF3A, GTF3C6, GTSF1, H1-0, HABP4, HAT1, HBD, HBE1, HDAC1, HDAC2, HDAC6, HDGF, HDLBP, HIGD1A, HLA-E, HMGB1, HMGB2, HMGCS1, HMGN1, HMGN3, HNRNPA0, HNRNPA1, HNRNPUL1, HNRNPUL2, HOMER2, HOOK3, HP1BP3, HPCAL1, HPSE, HSD17B12, HSD17B4, HSDL2, HSP90AA1, HTRA2, ID2, IDE, IDH1, IDS, IFITM1, IFITM2, IFITM3, IFT122, IGBP1, IGF1R, IMPA2, INPP4B, INTS12, IRAK4, ITGA2, ITGAE, ITGB3, ITGB3BP, IVNS1ABP, JAM2, JCHAIN, JOSD1, KANSL1L, KAT2B, KATNBL1, KCMF1, KCNAB2, KCNN3, KCNT2, KCTD13, KDELR2, KEL, KIAA1143, KIAA1191, KIF15, KIFAP3, KLHDC1, KLHL5, KLRB1, KPNA3, KRIT1, LAMP2, LAMP5, LAMTOR3, LAPTM5, LBH, LCA5, LDLRAD3, LGALSL, LGMN, LIN54, LIX1L, LMAN1, LMBRD2, LOX, LRP8, LRRC28, LRRC32, LRRC59, LRRC8D, LRRCC1, LSM1, LSM14A, LSM3, LTA4H, LTAP1, LTBP1, LTBP4, LXN, LZTFL1, MAGT1, MAN1A1, MAN2A1, MAN2A2, MAP2, MAP2K3, MAP4K2, MAP4K4, MAPDA, MAPKAPK2, MBD2, MBOAT2, MBP, MCTP1, MCUR1, MED20, MED4, MEF2C, MEIS3, MELK, METAP1, METTL9, MFAP3, MFSD2B, MGLL, MICOS10, MILR1, MINPP1, MKLN1, MLC1, MLEC, MLF2, MLXIP, MMGT1, MMRN1, MNDA, MORF4L1, MPC2, MPHOSPH9, MPP1, MRPL42, MRPL49, MRPL51, MRRF, MSANTD3, MSN, MTA1, MTERF4, MTIF3, MTMR2, MTR, MTSS2, MTURN, MYADM, MYH9, MYO5A, MZT1, NAA16, NAB1, NABP2, NACA, NACC1, NADK2, NAGA, NBPF19, NBPF26, NCBP2, NDEL1, NDUFB5, NEK1, NEK4, NIPA1, NIPAL3, NKIRAS2, NMRK1, NPHP3, NPIPB3, NPIPB8, NPRL3, NRAS, NRP2, NSA2, NSD2, NSD3, NTAN1, NUDT21, NUDT3, NUDT4, NXT2, OCIAD1, OCIAD2, OGFRL1, OPN3, OR2L2, ORAI2, ORC4, OS9, OSBP2, OSTM1, OTUD5, P4HB, PABPC3, PABPN1, PANK2, PARK7, PARP6, PBX2, PCMT1, PDE4DIP, PDZD8, PEA15, PEDS1, PELI1, PELI2, PEX3, PFDN1, PFKL, PGAP6, PGM1, PGM2L1, PGRMC2, PHACTR4, PHYKPL, PIK3AP1, PIM1, PITHD1, PITPNM2, PITRM1, PKIG, PKN2, PLBD1, PLEK, PLEKHA3, PLEKHB2, PLEKHF2, PLOD2, PLXNA3, PLXNB3, PMVK, PNP, PNPO, POLE2, POLE3, POLI, POLR1D, POLR2K, POMGNT2, POU2F1, PPIF, PPIL1, PPP1CB, PPP1CC, PPP1R14C, PPP1R18, PPP1R3E, PPP1R7, PPP3R1, PRDM1, PRDX1, PRDX5, PRKACA, PRKCQ, PRKX, PRMT2, PRPS1, PRPSAP1, PRR16, PRRC2C, PRXL2C, PSAP, PSMA2, PSMD11, PSME3IP1, PSMG2, PTBP3, PTER, PTP4A1, PTPN12, PUS7, PXK, QKI, QSER1, QTMAN, RAB10, RAB14, RAB18, RAB5B, RAB6A, RAB7A, RAC2, RALA, RALBP1, RANBP9, RAP2C, RARS1, RASA3, RBM18, RBM3, RBM8A, RC3H2, RCBTB2, RCL1, REEP3, RELCH, RETREG2, RFK, RHAG, RHNO1, RMDN2, RNASEH2B, RNF10, RNF130, RNF141, RNF2, RNF208, RNF5, RNF6, RNF7, RNPC3, RNPEPL1, RNPS1, RO60, RPL14, RPL36A, RPS26, RRAGC, RRAS2, RSL24D1, RTF1, RTF2, RTN4, RTRAF, RWDD4, S100A10, S100A12, S100A8, SACM1L, SAMD4B, SARAF, SAT1, SAV1, SAXO6, SBDS, SC5D, SCOC, SCP2, SDCBP, SDHC, SEC22B, SEC62, SELENON, SENP2, SENP6, SERPINB9, SERPING1, SERPINI1, SESTD1, SET, SETDB2, SH3BP5, SH3GLB1, SHISA4, SIAE, SINHCAF, SIRT2, SKA2, SKA3, SKAP1, SKAP2, SLAIN2, SLC10A3, SLC20A2, SLC22A17, SLC24A3, SLC25A20, SLC25A24, SLC25A36, SLC25A40, SLC30A9, SLC35D1, SLC35E1, SLC35E2B, SLC38A5, SLC39A8, SLC39A9, SLC43A3, SLC44A1, SLC48A1, SLC66A2, SLC7A5, SLC7A8, SLC9A6, SLC9D1, SMAD4, SMAP2, SMARCE1, SMG7, SMS, SMYD2, SNAP29, SNCA, SNRNP27, SNRPB2, SNRPD3, SNX12, SNX16, SOCS2, SORD, SORT1, SPCS3, SPECC1, SPINT2, SPTBN1, SPX, SREBF2, SRF, SRP14, SRPRA, SRSF6, SSH1, ST3GAL5, ST6GAL1, ST8SIA6, STAM2, STAMBP, STAT3, STAT5B, STIL, STIP1, STK4, STRAP, STRN3, STXBP1, SUB1, SUMF2, SUMO1, SURF4, SUSD1, SVIP, SYT11, SZRD1, TACC1, TAF6, TANGO2, TANK, TAPBP, TAPT1, TBC1D9B, TBCD, TBCEL, TBL1X, TBPL1, TC2N, TCEAL8, TCF25, TDG, TESC, TESPA1, TET2, TEX10, TEX2, TEX261, TFDP2, TFPI, TGOLN2, THAP12, THBS1, THOC7, THRAP3, TIMP3, TIPRL, TLE5, TLK1, TM9SF3, TMBIM6, TMED10, TMED5, TMED9, TMEM109, TMEM123, TMEM14C, TMEM154, TMEM163, TMEM167A, TMEM170A, TMEM183A, TMEM245, TMEM248, TMEM41A, TMEM63A, TMEM63B, TMEM9B, TMOD3, TMTC3, TMX1, TMX4, TNFAIP8, TNFSF13B, TNPO3, TNXB, TOGARAM1, TOMM34, TOMM5, TPCN1, TPGS2, TPM1, TRHDE, TRIM10, TRIM24, TRIP12, TSPAN31, TSPAN9, TSPYL2, TSR2, TTC3, TTC7B, TTLL7, TTYH3, TUBB, TWSG1, TXN, TXNDC11, TXNDC16, TXNDC5, UBA3, UBE2A, UBE2D1, UBE2E1, UBE2Q1, UBE2V2, UBE2Z, UBL3, UBLCP1, UBN2, UCHL5, UCP2, UFC1, UFM1, UGGT2, UHMK1, URM1, USP12, USP21, VAMP4, VAPA, VBP1, VCF2, VEZT, VIM, VMA21, VNN1, VOPP1, VPS37A, VRK2, VTI1B, VWF, WASF2, WASF3, WASL, WBP1, WBP11, WDR45B, WDTC1, WHAMM, WHR1, WWC3, WWP1, XK, XRCC5, YBX1, YBX3, YWHAB, YWHAQ, ZBTB38, ZBTB41, ZBTB7B, ZC3H12C, ZC3H13, ZC3H7B, ZCCHC17, ZCCHC2, ZDHHC2, ZDHHC3, ZER1, ZFP91, ZHX1, ZMAT2, ZMYM5, ZNF25, ZNF326, ZNF385C, ZNF562, ZNF592, ZNF664
Column: 2021_279636_LACEY_MATERIALS_SUPPL.xlsx-Table_S5-Unnamed_7

Genes (454): AARS1, ABL2, ACAP2, ACOT7, ACP1, ACTR6, ADGRE1, AEBP2, AGAP4, AGAP5, AGAP6, AGAP9, AHCYL2, AKT3, AKTIP, AMOTL1, ANAPC5, ANKH, ANKRA2, ANO2, AP1M2, AP2S1, AQP10, ARID2, ARRB1, ARSL, ASB8, ASPH, ATF3, ATP5ME, ATP9B, BABAM2, BANP, BFAR, BICD2, BMPR2, BSDC1, C2CD5, CA2, CACHD1, CACNB1, CAMK2G, CAPN2, CAPN8, CARD19, CBFA2T2, CBFA2T3, CCNC, CCNQ, CCSER1, CD28, CDKL5, CDKN1A, CDKN2AIP, CDR2, CEP128, CETP, CHMP6, CHPT1, CHRNA2, CLDN5, CLEC2L, CMTM7, CNN1, CNPY3, COP1, COPA, COX6B1, CPNE5, CRLS1, CRYL1, CRYZL1, CSTF3, CTNS, CTSW, CXCL16, CYRIB, DAB2, DDX19B, DDX3Y, DENND1B, DENND2C, DERA, DHRSX, DHX8, DNM1, DOK2, DONSON, DPM1, DPYD, DRAM1, DUS2, DYNLL1, DYTN, E2F1, EAF1, EDC3, EFCAB11, EFNA5, EIF2B2, ELOF1, ENG, ENOPH1, EPS15L1, ERC1, ERI3, ERV3-1, ESYT2, ETV6, EXOSC9, FAH, FAM110A, FAM110B, FAM114A2, FAM185A, FAR2, FASTKD5, FBXO34, FCER1G, FGD3, FOCAD, FOXP1, FRMD3, FSTL1, GABPB1, GATA1, GATA2, GFI1B, GIPC3, GIT2, GLCCI1, GLRX3, GLT8D1, GMFG, GPATCH8, GPR137B, GRB14, GSK3B, GSTO1, GTF2A1L, GTF2H2, GTF2H2C, GTF2H2C_2, GTF2H5, GTPBP2, GZF1, H2AC18, H2AC19, H2AC7, H2AC8, H2AJ, H2BC11, H2BC14, H2BC17, H2BC3, H2BC5, H3C1, H3C10, H3C2, H3C4, H4C11, H4C12, H4C14, H4C15, H4C4, H4C5, H4C8, HADHB, HBP1, HCST, HECTD2, HEMGN, HEXIM2, HGD, HLA-DPB1, HMG20B, HSD17B3, HSPE1, HSPE1-MOB4, ICAM2, IFI27L2, INKA1, INPP5A, IPCEF1, IRAG2, IRF9, ITGAM, JAM3, JKAMP, KCTD10, KIAA0513, KIF1B, LAPTM4B, LCLAT1, LCORL, LDLRAD4, LDLRAP1, LEPROTL1, LGALS12, LIPC, LMBR1, LRRC37A, LY6G5C, LYST, MADD, MAGED2, MALL, MAP1B, MAP2K5, MAP3K7CL, MAPK10, MBNL2, MCF2L, MCF2L2, MEA1, MED14, MEF2D, MEPCE, METTL22, MFAP3L, MGST2, MITF, MIX23, MOB2, MOB4, MPL, MPPED2, MRPL47, MRPS18A, MSRB3, MT1X, MVB12B, MYCT1, NAP1L4, NBEA, NCKAP1, NDUFA1, NDUFA11, NDUFA6, NDUFB4, NDUFC1, NEMF, NFATC2, NFE2, NFIB, NID2, NIT1, NLGN1, NOL12, NOMO3, NRF1, ODC1, OTUD3, PAPSS1, PARL, PCCA, PCDHB11, PCED1B, PCGF6, PCP2, PDE4D, PDE7A, PDGFB, PDK2, PFKFB4, PHC3, PHGDH, PHLPP1, PIGU, PIK3C3, PIP4P2, PIP5K1C, PITPNC1, PLA2G4A, PLCH1, PLPP3, PPM1B, PPP1R15A, PRKCD, PSEN1, PSMB8, PSMB9, PTGDR, PVALB, PXDC1, PYGL, RAB30, RAB31, RAB32, RAB3C, RAB6B, RACGAP1, RAP1GAP2, RAPGEF2, RARG, RASGRP2, RBAK, RBAK-RBAKDN, RBM33, RBM38, RBPJ, RBX1, RECK, RGS3, RGS9, RHCE, RHD, RHEB, RILPL1, RMND5A, RNF111, RNF122, RNF34, RNF4, SACK1D, SCAF8, SCFD2, SDC4, SDHA, SEC22A, SEMA4D, SERAC1, SFXN1, SGK3, SH3TC2, SHANK2, SLA2, SLC10A7, SLC22A23, SLC25A30, SLC2A13, SLC2A3, SLC37A1, SLC6A6, SMAD1, SMAD5, SMARCB1, SMARCC1, SMN1, SMN2, SMYD3, SNX24, SORBS2, SPIDR, SPOCD1, SPSB1, SS18, ST7L, STEAP1, STEAP1B, STK39, STON1, STON1-GTF2A1L, STX5, STYXL1, SUCNR1, SUSD3, SWI5, TACC3, TADA2A, TAL1, TBC1D15, TBC1D23, TBCK, TBL1XR1, TBXAS1, TCF20, TCF4, TDRP, THEM5, THRA, TIAM2, TIMP1, TIPE1, TIPIN, TMCC1, TMCC2, TMEM106C, TMEM108, TMEM135, TMEM140, TMEM150C, TMEM182, TMEM39B, TMEM40, TMEM62, TNFSF4, TP53TG3, TP53TG3B, TP53TG3C, TP53TG3D, TRAFD1, TREML1, TRIM40, TRIOBP, TSEN2, TSPAN15, TSPAN18, TST, TTBK2, TTC13, TUBA1C, TUBA4A, TUBA8, TWF2, TXNL4B, UBE2E3, UBE2F, UBE2G1, UBOX5, UGP2, URGCP, URGCP-MRPS24, USP22, USP42, UTRN, VAMP3, VDAC3, VDR, VKORC1, VPS37B, VPS53, WDR26, WDR7, WEE1, WLS, XPO4, YES1, YPEL2, YPEL5, ZBED1, ZC3H14, ZC3H4, ZC3H7A, ZDHHC15, ZFAND1, ZFAND2B, ZFPM2, ZGLP1, ZMYND12, ZNF117, ZNF160, ZNF208, ZNF224, ZNF317, ZNF385D, ZNF430, ZNF528, ZNF626, ZNF652, ZNF672, ZNF675, ZNF726, ZNF98
Column: 2021_279636_LACEY_MATERIALS_SUPPL.xlsx-Table_S6-Unnamed_1

Genes (459): AARS1, ABL2, ACAP2, ACOT7, ACP1, ACTR6, ADGRE1, AEBP2, AGAP4, AGAP5, AGAP6, AGAP9, AHCYL2, AKT3, AKTIP, AMOTL1, ANAPC5, ANKH, ANKRA2, ANO2, AP1M2, AP2S1, AQP10, ARID2, ARRB1, ARSL, ASB8, ASPH, ATF3, ATP5ME, ATP9B, BABAM2, BANP, BFAR, BICD2, BMPR2, BSDC1, C1orf116, C2CD5, C2orf76, CA2, CACHD1, CACNB1, CAMK2G, CAPN2, CAPN8, CARD19, CBFA2T2, CBFA2T3, CCNC, CCNQ, CCSER1, CD28, CDKL5, CDKN1A, CDKN2AIP, CDR2, CEP128, CETP, CHMP6, CHPT1, CHRNA2, CLDN5, CLEC2L, CMTM7, CNN1, CNPY3, COP1, COPA, COX6B1, CPNE5, CRLS1, CRYL1, CRYZL1, CSTF3, CTNS, CTSW, CXCL16, CYRIB, DAB2, DDX19B, DDX3Y, DENND1B, DENND2C, DERA, DHRSX, DHX8, DNM1, DOK2, DONSON, DPM1, DPYD, DRAM1, DUS2, DYNLL1, DYTN, E2F1, EAF1, EDC3, EFCAB11, EFNA5, EIF2B2, ELOF1, ELOVL1, ENG, ENOPH1, EPS15L1, ERC1, ERI3, ERV3-1, ESYT2, ETV6, EXOSC9, FAH, FAM110A, FAM110B, FAM114A2, FAM185A, FAR2, FASTKD5, FBXO34, FCER1G, FGD3, FOCAD, FOXP1, FRMD3, FSTL1, GABPB1, GATA1, GATA2, GFI1B, GIPC3, GIT2, GLCCI1, GLRX3, GLT8D1, GMFG, GPATCH8, GPR137B, GRB14, GSK3B, GSTO1, GTF2A1L, GTF2H2, GTF2H2C, GTF2H5, GTPBP2, GZF1, H2AC7, H2AC8, H2AJ, H2BC11, H2BC14, H2BC17, H2BC3, H2BC5, H2BC7, H2BC8, H3C1, H3C10, H3C4, H4C11, H4C12, H4C14, H4C15, H4C4, H4C5, H4C8, HADHB, HBP1, HCST, HECTD2, HEMGN, HEXIM2, HGD, HLA-DPB1, HMG20B, HSD17B3, HSPE1, HSPE1-MOB4, ICAM2, IFI27L2, INKA1, INPP5A, IPCEF1, IRAG2, IRF9, ITGAM, JAM3, JKAMP, KCTD10, KIAA0513, KIF1B, LAPTM4B, LCLAT1, LCORL, LDLRAD4, LDLRAP1, LEPROTL1, LGALS12, LIPC, LMBR1, LRRC37A, LY6G5C, LYST, MADD, MAGED2, MALL, MAP1B, MAP2K5, MAP3K7CL, MAPK10, MBNL2, MCF2L, MCF2L2, MEA1, MED14, MEF2D, MEPCE, METTL22, MFAP3L, MGST2, MISP3, MITF, MIX23, MOB2, MOB4, MPL, MPPED2, MRPL47, MRPS18A, MSRB3, MT1X, MVB12B, MYCT1, NAP1L4, NBEA, NCKAP1, NDUFA1, NDUFA11, NDUFA6, NDUFB4, NDUFC1, NEMF, NFATC2, NFE2, NFIB, NID2, NIT1, NLGN1, NOL12, NOMO3, NRF1, ODC1, OTUD3, PAPSS1, PARL, PCCA, PCDHB11, PCED1B, PCGF6, PCP2, PDE4D, PDE7A, PDGFB, PDK2, PFKFB4, PHAF1, PHC3, PHGDH, PHLPP1, PIGU, PIK3C3, PIP4P2, PIP5K1C, PITPNC1, PLA2G4A, PLCH1, PLPP3, PPM1B, PPP1R15A, PRKCD, PSEN1, PSMB8, PSMB9, PTGDR, PVALB, PXDC1, PYGL, RAB30, RAB31, RAB32, RAB3C, RAB6B, RACGAP1, RAP1GAP2, RAPGEF2, RARG, RASGRP2, RBAK, RBAK-RBAKDN, RBM33, RBM38, RBPJ, RBX1, RECK, RGS3, RGS9, RHCE, RHD, RHEB, RILPL1, RMND5A, RNF111, RNF122, RNF170, RNF34, RNF4, SACK1D, SCAF8, SCFD2, SDC4, SDHA, SEC22A, SEMA4D, SERAC1, SFXN1, SGK3, SH3TC2, SHANK2, SLA2, SLC10A7, SLC22A23, SLC25A30, SLC2A13, SLC2A3, SLC37A1, SLC6A6, SMAD1, SMAD5, SMARCB1, SMARCC1, SMN1, SMN2, SMYD3, SNX24, SORBS2, SPIDR, SPOCD1, SPSB1, SS18, ST7L, STEAP1, STEAP1B, STK39, STON1, STON1-GTF2A1L, STX5, STYXL1, SUCNR1, SUSD3, SWI5, TACC3, TADA2A, TAL1, TBC1D15, TBC1D23, TBCK, TBL1XR1, TBXAS1, TCF20, TCF4, TDRP, THEM5, THRA, TIAM2, TIMP1, TIPE1, TIPIN, TMCC1, TMCC2, TMEM106C, TMEM108, TMEM135, TMEM140, TMEM150C, TMEM182, TMEM39B, TMEM40, TMEM62, TNFSF4, TP53TG3, TP53TG3B, TP53TG3C, TP53TG3D, TRAFD1, TREML1, TRIM40, TRIOBP, TSEN2, TSPAN15, TSPAN18, TST, TTBK2, TTC13, TUBA1C, TUBA4A, TUBA8, TWF2, TXNL4B, UBA7, UBE2E3, UBE2F, UBE2G1, UBOX5, UGP2, URGCP, URGCP-MRPS24, USP22, USP42, UTRN, VAMP3, VDAC3, VDR, VKORC1, VPS37B, VPS53, VSIR, WDR26, WDR7, WEE1, WLS, XPO4, YES1, YPEL2, YPEL5, ZBED1, ZC3H14, ZC3H4, ZC3H7A, ZDHHC15, ZFAND1, ZFAND2B, ZFPM2, ZGLP1, ZMYND12, ZNF160, ZNF208, ZNF224, ZNF317, ZNF385D, ZNF430, ZNF528, ZNF626, ZNF652, ZNF672, ZNF675, ZNF726, ZNF98
Column: 2021_279636_LACEY_MATERIALS_SUPPL.xlsx-Table_S6-Unnamed_2

Paper: PMC9335091 (part 1 of 2)
